Source: Rummagene, which extracts columns of genes from supplementary tables. Genes are given as human symbols even where the study used another organism, and not in the table's order.

Genes (10): ACE CD40LG EDN1 F3 ICAM1 IL1A IL6 SERPINE1 TLR2 TNF
Column: EHP1447.nxml--mRNAs
Caption: by predicted miRNAs for each cytokine varied greatly, and none was significant at FDR<0.05 (**Table 6**)  The mediation proportion (%, means and 95% confidence intervals) by microRNAs in associations of PM2.5 with mRNAs and circulating cytokinesPercentIL-1IL-6TNF-αTLR-2CD40LICAM-1F3PAI-1ET-1ACE-1

Genes (6): CD40LG F3 ICAM1 IL1B IL6 SERPINE1
Column: EHP1447.nxml--Unnamed_4; EHP1447.nxml--Unnamed_5

Paper: PMC6014692
